Paper: PMC2679644
Gene lists read by software from the paper's tables and supplementary files (Rummagene). Names were converted to human gene symbols, whatever the organism studied; row order is not kept.

Column: CG-9-160.nxml--Unnamed_0
Caption: **1**  More than ten distinct types of congenital long QT (LQT) syndromes due to different gene mutations have been defined to date. Most LQT syndromes (LQT1, 2, 5, 6 and 7) are caused by loss-of-function mutations in potassium channels. LQT3 and LQT10 involve mutations in the sodium channel. LQT8 is caused by mutations in the L-type calcium channel. LQT4 and LQT9 are caused by structural proteinsKCNQ1KCNH2SCN5AAnk2KCNE1KCNE2KCNJ2CACNA1cCAV3SCN4B
Genes (7): ANK2, CAV3, KCNE2, KCNH2, KCNQ1, SCN4B, SCN5A

Column: CG-9-160.nxml--Gene_Mutations
Genes (8): CAV3, KCNE1, KCNE2, KCNH2, KCNJ2, KCNQ1, SCN4B, SCN5A
